Paper: PMC11750473
Source: Rummagene, which extracts columns of genes from supplementary tables. Genes are given as human symbols even where the study used another organism, and not in the table's order.

Column: mmc4.pdf-1-Unnamed_12
Genes (8): CXCR4, GNLY, GZMB, IFITM2, IFITM3, LGALS1, PRF1, SELL

Column: mmc4.pdf-3-CD8_CD56_T_cells
Genes (5): IL18RAP, IL7R, KLRB1, KLRC1, ZBTB16

Column: mmc7.xlsx-Cell-type_markers_Table_2-Unnamed_1
Genes (53): CCL5, CCR4, CCR7, CD22, CD28, CD3G, CD4, CD79A, CD86, CD8A, CD8B, CST7, CTLA4, CXCL16, DUSP2, DUSP4, F5, FCER1A, FCER1G, FCGR3A, FCN1, FLT3, FOXP3, GNLY, GZMA, GZMB, GZMH, GZMK, IL18RAP, IL23R, IL2RA, IL3RA, IL7R, JCHAIN, KLRB1, KLRF1, LAIR2, LEF1, LTB, MS4A1, MYC, NCOR2, NRP1, PASK, PIK3IP1, POU2AF1, RORC, S100A9, TCF7, TGFBI, TLR9, TNFRSF25, TRAT1

Column: mmc7.xlsx-Treg_DE_Table_3-Unnamed_1; mmc7.xlsx-Treg_DE_Table_3-Unnamed_2
Genes (219): ADGRE1, AIM2, ANXA5, APOBEC3G, ARG1, ARL4C, ATF6B, AURKB, B3GAT1, BACH2, BAX, BCL11B, BCL2, BCL2A1, BCL6, BIRC3, BTLA, CASP5, CBLB, CCL3, CCL4, CCL5, CCND2, CCR2, CCR3, CCR4, CCR5, CCR7, CCR8, CCR9, CD14, CD1C, CD2, CD200, CD22, CD24, CD244, CD247, CD27, CD28, CD300A, CD38, CD3D, CD3G, CD4, CD40, CD52, CD6, CD63, CD69, CD70, CD72, CD74, CD79A, CD79B, CD8A, CD8B, CHI3L2, CNOT2, CR2, CST7, CTLA4, CTSD, CTSW, CX3CR1, CXCL5, CXCL8, CXCR3, CXCR4, CXCR6, DOCK8, DPP4, DUSP1, DUSP2, DUSP4, EGR1, ENTPD1, EOMES, F5, FAS, FASLG, FCER1A, FCER1G, FCER2, FCGR3A, FCN1, FOSB, FOXO1, FOXP1, FOXP3, FTH1, FUT4, GAB2, GAPDH, GIMAP5, GNLY, GZMA, GZMH, GZMK, HAVCR2, HLA-A, HLA-DMA, HLA-DPA1, HLA-DQB1, HLA-DRA, ICAM1, ICOS, IER3, IFITM2, IFITM3, IFNGR1, IKZF1, IL12A, IL12RB2, IL15, IL15RA, IL18, IL18R1, IL18RAP, IL2RA, IL2RB, IL32, IL4R, IL7R, IRF4, IRF8, ITGA4, ITGAM, ITGAX, ITGB2, JCHAIN, JUN, JUNB, KDELR1, KIR2DL1, KLRB1, KLRC3, KLRF1, KLRG1, KLRK1, LAG3, LAIR2, LAMP1, LAP3, LAT, LAT2, LCK, LEF1, LGALS1, LGALS3, LGALS9, LILRB4, LRRC32, LTA, LTB, LYN, MCM2, MCM4, MS4A1, MYC, MZB1, NAMPT, NCR3, NINJ2, NKG7, NT5E, PASK, PCNA, PDIA4, PDIA6, PIK3AP1, PIK3IP1, PMCH, POU2AF1, PRDM1, PRF1, PTTG2, RGS1, RORA, RORC, RPN2, S100A10, S100A12, S100A9, SELL, SELPLG, STAT1, STAT3, STAT4, STAT5A, STAT6, TBX21, TCF7, TGFB3, TGFBI, TIGIT, TLR2, TMEM97, TNF, TNFRSF13C, TNFRSF25, TNFRSF4, TNFRSF8, TNFSF10, TNFSF13, TNFSF13B, TNFSF8, TRAT1, TRIB2, TSPAN32, TXK, VNN2, VPREB3, VPS28, XBP1, YBX3, ZAP70, ZBTB16, ZNF683
